Paper: PMC3739704
Source: Rummagene, which extracts columns of genes from supplementary tables. Genes are given as human symbols even where the study used another organism, and not in the table's order.

Column: v1.xml-Table_1-Human_Gene
Genes (8): DNAAF2, DNAH11, DNAH5, DNAI1, DNAI2, NME8, RSPH4A, RSPH9

Column: v1.xml-Table_2-Human_Gene
Genes (11): DNAH17, DNAH3, DNAH7, DNAH9, DNAL1, DNAL4, DPCD, DYNLL2, DYNLT2, SPAG16, SPAG6
